Paper: PMC8489726
Source: Rummagene, which extracts columns of genes from supplementary tables. Genes are given as human symbols even where the study used another organism, and not in the table's order.

Column: pbio.3001394.s016.xlsx-A-ZEB1_occupancy_plot-gene_symbol; pbio.3001394.s016.xlsx-B-ZEB1_peaks-ENSEMBL; pbio.3001394.s016.xlsx-B-ZEB1_peaks-SYMBOL
Caption: **S4 Table**  ChIP-seq analysis from ZEB1 and ZEB2 in GM12878 and K562 cell lines, respectively in 2 different ChIP-seq experiments (GEO accessions GSE32465 and GSE59395, respectively).We calculated 1× normalized occupancy values in a window of 4000 base pairs around genes containing peaks that also are DEGs in the mouse (see S1 Table). Peak annotation was performed with the ChIPSeeker R package. ChIP-seq, Chromatin Immunoprecipitation Sequencing.(XLSX)  Click here for additional data file
Genes (88): CD2AP TRIB2 FGD2 KDF1 C19orf38 CD6 SERPINB10 ECE1 SLFN5 FBP1 F2RL1 DUS2 PLEKHO1 DSG2 SGK1 GRAMD2B PLEKHM3 TMSB4X KIAA0930 TMSB10 PPM1M RAB14 NAAA CD74 PLXDC1 ITGB4 TMEM106A MYCL PPT1 PPFIA4 RAB11FIP4 CXCL16 NCCRP1 UBE2T CD226 WDFY4 UNC93B1 STRIP2 METAP1D IFI30 PIK3R5 LRRK2 PRKAG2 ASAH1 PHF11 F13A1 P2RY6 MAPK13 RASGRP3 LGALS3 RASSF4 TGM2 MNS1 ALCAM SYNM MARVELD2 EPCAM LSP1 LAX1 GPR35 VPS50 MAT2A PHLDA2 PATJ HLA-DMB IRF5 GDPD5 CARMIL1 CIAO2B ADAM19 MAP3K9 IL18R1 ALOX5AP ILDR1 GSN GPR63 ST14 ITGB7 ITGA1 GCSAM FILIP1L SLC45A3 MCUB LSR CRYBG1 IRF8 PERP TRMT2A

Column: pbio.3001394.s016.xlsx-C-ZEB2_occuppancy_plot-gene_symbol; pbio.3001394.s016.xlsx-D-ZEB2_peaks-ENSEMBL; pbio.3001394.s016.xlsx-D-ZEB2_peaks-SYMBOL
Genes (111): GPR35 RND3 PERP DKK3 CD6 SVBP GPR63 ACVRL1 CTSS IL18R1 GSN KMO PPT1 ANPEP FCRLA PHLDA2 ATP1B2 SLAMF7 PRKAG2 CD2AP PHF11 TGM2 MS4A2 IFI30 CFH GDPD5 CARMIL1 CRYAB GRAP2 CA1 ERMAP LEAP2 FCER1A DPEP2 SHTN1 UNC93B1 IL10RA AHNAK BMF CDK6 FCGRT NCCRP1 CYP2S1 CDK14 SCIN SPTA1 CRYBG1 DUS2 NFATC2 FYB2 FGD2 BCL6 STRIP2 TRMT2A OLFM1 LSR IL13RA1 ST8SIA6 KREMEN2 RANBP1 NLRP6 IL1B CD52 ZNF366 ANXA2 ADAM19 DSG2 PLEKHM3 HEPACAM2 TMEM50B FGFR1 RASSF4 ARHGEF17 SLC35F2 ALDH1A1 PPM1M SGSM1 PTPN7 TLR9 EPCAM GPR137B ITGB7 GPRC5C UBE2T PPFIA4 TRIB2 MNS1 P2RY6 BCAM IFI16 UBAC2 ARAP3 METAP1D ECE1 ZNF736 KDF1 VPS50 KIAA0930 MYCL RAB11FIP4 TLR1 LIFR PSAP SGK1 RASGRP3 PLXDC1 FAM91A1 CDR2L CIAO2B SLC31A2 TMED1

Column: pbio.3001394.s016.xlsx-E-Gene_Overlap-74_elements_included_exclusively_in_ZEB1
Genes (66): LEAP2 CD52 FCER1A SPTA1 CDK6 BCAM PSAP BCL6 ARAP3 FCGRT AHNAK SVBP CDK14 ANPEP PTPN7 NLRP6 ZNF366 ATP1B2 RND3 IFI16 HEPACAM2 ACVRL1 BMF ALDH1A1 ZNF736 TLR1 OLFM1 CDR2L CA1 CFH CYP2S1 GPRC5C FYB2 IL1B SLC31A2 KMO RANBP1 ST8SIA6 TMED1 NFATC2 FAM91A1 LIFR MS4A2 GRAP2 TLR9 IL10RA DPEP2 SLC35F2 CTSS ANXA2 SGSM1 ARHGEF17 SHTN1 ERMAP CRYAB DKK3 IL13RA1 SLAMF7 SCIN UBAC2 FLRT1 KREMEN2 GPR137B FCRLA TMEM50B FGFR1

Column: pbio.3001394.s016.xlsx-E-Gene_Overlap-47_common_elements_in_ZEB1_and_ZEB2
Genes (46): PLEKHM3 PLXDC1 CIAO2B MNS1 PHLDA2 LSR IL18R1 RASGRP3 FGD2 PPT1 KDF1 GSN DUS2 TRMT2A GPR35 KIAA0930 CARMIL1 MYCL SGK1 ECE1 GDPD5 ADAM19 PHF11 TRIB2 PPFIA4 RAB11FIP4 STRIP2 CD6 UBE2T PPM1M IFI30 PRKAG2 NCCRP1 VPS50 CRYBG1 ITGB7 PERP METAP1D GPR63 P2RY6 EPCAM TGM2 CD2AP RASSF4 UNC93B1 DSG2

Column: pbio.3001394.s016.xlsx-E-Gene_Overlap-43_elements_included_exclusively_in_ZEB2
Genes (42): TMSB4X ALCAM SLC45A3 LAX1 SYNM LRRK2 ALOX5AP FILIP1L FBP1 MAPK13 ILDR1 ST14 CD74 LSP1 TMEM106A CD226 F13A1 MAP3K9 WDFY4 ASAH1 C19orf38 HLA-DMB MAT2A TMSB10 SERPINB10 MCUB PLEKHO1 IRF5 ITGA1 NAAA GCSAM PIK3R5 F2RL1 RAB14 IRF8 PATJ ITGB4 MARVELD2 LGALS3 CXCL16 SLFN5 GRAMD2B
